Paper: PMC4517435
Gene lists read by software from the paper's tables and supplementary files (Rummagene). Names were converted to human gene symbols, whatever the organism studied; row order is not kept.

Column: mmc1.doc-0-Gene_Symbol
Caption: Supplemental Tables 1 and 2
Genes (38): AKT1, AKT2, AKT3, ELK1, GAPDH, GRB2, GSK3A, GSK3B, GUSB, GYS1, GYS2, HRAS, INSR, IRS1, IRS2, KRAS, MAP2K1, MAP2K2, MAPK1, MAPK3, MKNK1, MKNK2, PDPK1, PIK3CA, PIK3CB, PIK3R1, PIK3R2, PRKCI, PRKCZ, PTEN, PTGS2, PTPN1, RAF1, SHC1, SHC2, SLC2A4, SOS1, SOS2

Column: mmc1.doc-1-Gene_Symbol
Caption: Supplemental Tables 1 and 2
Genes (7): HRAS, IRS1, MAP2K2, MAPK3, MKNK1, NRAS, PIK3R2

Column: mmc1.doc-2-Gene_Symbol
Caption: Supplemental Tables 1 and 2
Genes (11): GRB2, GSK3B, GYS1, HRAS, INSR, IRS2, MAPK3, NRAS, PTPN1, SHC1, SHC2

Column: main.nxml--Gene_name
Caption: expression levels and quantitative phenotypes. The exact correlation coefficient ρ values are shown in **Table 3**  Correlation between clinical traits and gene expression levels (ΔCt)MKNK1HRASNRASKRASGSK3ARAF1GRB2MAP2K2MAPK3SHC1
Genes (36): AKT1, AKT2, AKT3, ELK1, GRB2, GSK3A, GSK3B, GYS1, GYS2, HRAS, INSR, IRS1, IRS2, KRAS, MAP2K1, MAP2K2, MAPK1, MAPK3, MKNK1, MKNK2, NRAS, PDPK1, PIK3CA, PIK3CB, PIK3R1, PIK3R2, PRKCI, PRKCZ, PTEN, PTPN1, RAF1, SHC1, SHC2, SLC2A4, SOS1, SOS2

Column: main.nxml--Gene_symbol
Genes (10): GRB2, GSK3A, HRAS, KRAS, MAP2K2, MAPK3, MKNK1, NRAS, RAF1, SHC1
